Gene lists read by software from the paper's tables and supplementary files (Rummagene). Names were converted to human gene symbols, whatever the organism studied; row order is not kept.

Genes (10): ABCB6, ATOX1, ATP7A, CDKN2A, CYP1A1, DLD, FDX1, LIPT1, MTF1, SLC31A1
Column: Table_1.xlsx-Sheet1-Gene

Paper: PMC11211538
